Source: Rummagene, which extracts columns of genes from supplementary tables. Genes are given as human symbols even where the study used another organism, and not in the table's order.

Genes (7): CCKBR, CNR2, CXCR4, GPR139, GPR61, HTR1B, P2RY8
Column: v1.xml-Table_2-Receptor

Genes (8): AVPR1B, BRS3, CMKLR1, FSHR, HCAR2, HRH4, PRLHR, PROKR2
Column: v1.xml-Table_3-Receptor

Paper: PMC6424572
